Gene lists read by software from the paper's tables and supplementary files (Rummagene). Names were converted to human gene symbols, whatever the organism studied; row order is not kept.

Genes (1090): ABCA2, ABCC1, ABCC3, ABCD2, ABCG2, ABLIM3, ABR, ABTB2, ACADM, ACE, ACER2, ACKR5, ACOX1, ACSL1, ACTB, ADAM8, ADAM9, ADAMTS1, ADAMTS5, ADCY8, ADCY9, ADD1, ADGRG6, ADIPOQ, ADIPOR2, ADM, ADORA2A, ADRA1A, ADRA2C, ADRB3, AEBP1, AFF1, AGER, AGO2, AGT, AGTR1, AHNAK, AIF1, AK2, ALAD, ALAS2, ALCAM, ALDH1A2, ALDH2, ALDH3A1, ALDOC, ALOX12B, ALOX5, ALPL, ANGPT1, ANGPT2, ANGPTL4, ANKRD13A, ANLN, ANXA11, ANXA3, ANXA7, AOC3, APC, APLN, APLP2, APOBEC1, APOBEC3B, APOC2, APOD, APOE, APPL2, AQP1, AQP7, ARC, ARF4, ARFGEF2, ARG1, ARHGAP5, ARHGDIB, ARL4A, ARPC1B, ARPP19, ARRDC2, ARRDC3, ARSB, ASAP1, ASGR1, ASPG, ASS1, ATF3, ATP1A1, ATP1A2, ATP1A3, ATP2A2, ATP2B2, ATP5F1B, ATXN3, AVPR1A, B2M, B4GALT1, BAALC, BACH2, BAX, BAZ1A, BBS1, BCKDHA, BCKDHB, BCL2A1, BCL2L13, BCL3, BCL6, BDNF, BGN, BHLHE40, BID, BIRC2, BIRC3, BIRC6, BMP2K, BMP4, BMPR1A, BNIP3, BST2, BTG1, BTG2, BUB1B, C1QA, C1QB, C1QC, C1R, C1S, C2, C3, C3AR1, CA2, CABLES1, CADM3, CAMK2A, CAMKK1, CAP2, CAPG, CASP1, CASP12, CASP4, CASP6, CASP7, CAT, CAV1, CCK, CCL1, CCL13, CCL2, CCL20, CCL24, CCL27, CCL4, CCL5, CCL7, CCN4, CCNG1, CCR1, CCR2, CCR4, CCR5, CCR8, CD14, CD180, CD247, CD274, CD28, CD300LF, CD3E, CD4, CD40, CD40LG, CD44, CD5, CD53, CD68, CD69, CD74, CD80, CD82, CD83, CD86, CDC25C, CDC42EP1, CDH13, CDH2, CDK2AP1, CDK5R2, CDKN1A, CDKN2C, CDO1, CEBPD, CELF1, CFB, CFD, CFH, CFLAR, CFP, CH25H, CHD5, CHGA, CHPF, CHST2, CHST4, CIB2, CIDEC, CIITA, CLDN11, CLEC2D, CLEC4E, CLEC5A, CLEC6A, CLEC7A, CLIC1, CLIC4, CMPK2, CNN3, CNTN4, COL1A2, COL4A1, COL5A3, CORO2B, COTL1, CP, CPLX2, CPT1A, CPT2, CRADD, CREM, CROT, CRYAB, CRYM, CSF1, CSF1R, CSF2, CSF2RB, CST7, CTLA4, CTNNB1, CTSB, CTSC, CTSD, CTSF, CTSS, CTSZ, CX3CL1, CX3CR1, CXCL10, CXCL13, CXCL16, CXCL2, CXCL6, CXCL9, CXCR2, CXCR3, CYBA, CYBB, CYLD, CYP1A1, CYP1B1, CYP2E1, CYP7B1, CYTH3, CYTIP, DAB2, DACT3, DAG1, DAXX, DBI, DBP, DBT, DCLK1, DCN, DDIAS, DDIT4, DEPP1, DGKB, DGKZ, DHRS3, DHX58, DIRAS2, DKK3, DLG4, DLGAP3, DMTN, DNAH8, DNAJB11, DNMT1, DPP4, DUSP1, DUSP14, DUSP2, DUSP5, DUSP6, EBI3, ECH1, EDN1, EDN3, EDNRB, EEF1G, EFNA1, EFNB2, EFNB3, EGFR, EGR1, EGR2, EGR3, EGR4, EID1, EIF2AK2, EIF3E, EIF4A2, EIF4B, EIF4G3, ELAVL3, ELMO2, EML1, EMP1, EMP2, ENPP3, ENTPD1, ENTPD5, EPB41L1, ERAP1, ERCC1, ERG, ERRFI1, ESM1, ESRRA, ETNPPL, ETV6, EZR, F10, F2RL1, F3, FABP1, FABP4, FABP7, FADS2, FAM107A, FARP1, FAS, FASLG, FAT1, FAT2, FBL, FBXO32, FCER1G, FCER2, FCGR1A, FCGR2A, FCGR2B, FCGR3A, FCGRT, FERMT3, FGF10, FGF2, FGFR2, FGFRL1, FGL2, FKBP5, FLNC, FLT4, FMO1, FMOD, FN1, FNBP1, FOS, FOSB, FOXO4, FPR1, FSCN1, FSTL1, FSTL4, FTH1, FTL, FUT4, FYB1, GAB1, GAS7, GATD3, GATM, GBP2, GBP5, GCLM, GFAP, GHR, GIT1, GJB1, GJB6, GLG1, GLIPR2, GLUL, GNA13, GNAI1, GNAO1, GNB4, GNL1, GOSR2, GPD1, GPNMB, GPR176, GPR37, GPRC5B, GRIA1, GRM4, GRN, GSTM2, GSTT1, GUCY1A1, GUSB, GZMB, HACD2, HAL, HAPLN1, HBB, HCAR2, HCK, HCLS1, HCN2, HEBP1, HELZ2, HERC1, HES1, HEXB, HEYL, HIF1A, HIF3A, HIPK3, HIVEP1, HIVEP2, HK2, HK3, HLA-B, HLA-C, HLA-DMB, HLA-DQA1, HLA-DQB1, HLA-DRA, HLA-E, HLA-F, HLF, HMGB1, HMGCR, HMGCS1, HMGN2, HMOX1, HNRNPDL, HNRNPF, HOMER1, HPGD, HPGDS, HPRT1, HPSE, HRH3, HSD11B1, HSPA2, HTRA1, HUWE1, ICAM1, ICOSLG, ID1, IDH2, IDO1, IER2, IFI27, IFI27L2, IFI30, IFI35, IFI44, IFI44L, IFIH1, IFIT1B, IFIT2, IFIT3, IFITM1, IFITM2, IFNAR2, IFNG, IFNGR2, IGFBP5, IGFBP6, IGFBP7, IKBKE, IKZF1, IL10, IL10RA, IL12B, IL12RB1, IL13RA1, IL15RA, IL16, IL17RB, IL17RD, IL18, IL18BP, IL1B, IL1R1, IL1RN, IL21, IL21R, IL2RA, IL2RB, IL4R, IL6, INHBA, IRF1, IRF2, IRF5, IRF7, IRF8, IRF9, IRGM, ISG15, ISG20, ITGA4, ITGAL, ITGAM, ITGAX, ITGB1, ITGB2, ITGB4, ITGB6, ITGB7, ITM2A, ITPR1, JADE2, JAK2, JAK3, JUNB, JUND, KALRN, KAT6B, KCNA1, KCNJ1, KCNJ10, KCNK3, KDR, KIAA1549L, KIF1B, KIF20A, KIT, KITLG, KLF10, KLF15, KLF5, KLF9, KRT23, KYNU, LAIR1, LAMP3, LANCL2, LAP3, LAPTM4B, LAPTM5, LCAT, LCN2, LCP1, LCP2, LDB2, LEP, LGALS12, LGALS3, LGALS3BP, LGALS9, LGMN, LIF, LIFR, LINGO1, LITAF, LOX, LPL, LRRC8C, LRRK2, LTB, LTBP4, LUZP2, LXN, LY6E, LY86, LY9, LYN, LYVE1, MAFB, MAFK, MAL, MAN1C1, MAN2A1, MAP1A, MAP1B, MAP2K1, MAP2K3, MAP3K14, MAP4, MAP7, MAPK8IP1, MAPKAP1, MARCKSL1, MBD2, MBP, MCAM, MCL1, MCM3, MEFV, MEOX1, MEOX2, MERTK, METRN, MEX3B, MFGE8, MFSD2A, MGP, MICAL2, MID1IP1, MIDN, MIF, MKI67, MKX, MLKL, MMP13, MMP14, MMP15, MMP16, MMP28, MMP7, MMP8, MMP9, MPC1, MPEG1, MRC1, MS4A6A, MSN, MSR1, MT1E, MT1H, MUC4, MVP, MXD1, MYC, MYD88, MYH10, MYH11, MYH14, MYO9B, NAAA, NAGLU, NAIP, NAMPT, NAV1, NCAM1, NCAN, NCF1, NCF2, NCF4, NCKAP1L, NCOA2, NEDD9, NEUROD6, NEXN, NFATC2, NFKB1, NFKB2, NFKBIA, NFKBIE, NFKBIZ, NFRKB, NIPAL4, NLRC5, NLRP3, NME3, NNAT, NNMT, NOD1, NOD2, NOS2, NOTCH2, NPAS4, NPC2, NPM1, NPM3, NPPA, NPPC, NPY, NQO1, NR1D1, NR3C1, NR3C2, NR4A1, NR4A2, NR4A3, NREP, NRN1, NRP1, NRXN2, NSD2, NTN1, NUAK1, NUAK2, NUCLEOLIN, OAS1, OAS2, OAS3, OASL, OCLN, OGN, OLFML2B, OLR1, OSGIN1, OSMR, P2RY12, P2RY6, P4HB, PABPC1, PACSIN1, PAFAH2, PAQR7, PARD3, PARP10, PARP12, PARP14, PARP9, PC, PCBP2, PCDH15, PCDH7, PCK1, PCK2, PCP4, PCSK1, PCSK6, PDCD1, PDE10A, PDE2A, PDE8B, PDGFA, PDGFRA, PDIA3, PDK4, PDPN, PDZD2, PECAM1, PEG10, PENK, PER3, PGLYRP1, PIGR, PIK3AP1, PIK3IP1, PKMYT1, PLA1A, PLA2G3, PLA2G4A, PLA2G5, PLA2G7, PLAAT3, PLAC8, PLAU, PLAUR, PLCE1, PLCL1, PLEK, PLIN1, PLIN4, PLK3, PLLP, PLPP1, PLPP3, PLSCR1, PLTP, PLXNA3, PML, PNP, PNPLA2, PODXL, POLA2, POMC, POMT1, PPARA, PPARD, PPARG, PPARGC1A, PPAT, PPM1K, PPP1R12C, PPP1R3C, PPP3R1, PRDX6, PREX1, PRKCB, PRKCD, PRLR, PROS1, PRRC2A, PRRC2B, PRSS23, PSAP, PSAT1, PSD2, PSD3, PSMA2, PSMB10, PSMB8, PSMB9, PSME1, PSME2, PTEN, PTGDS, PTGS2, PTN, PTPN5, PTPRC, PTPRN, PTX3, PXDN, PXMP2, PYCARD, R3HDM1, RAB32, RAB3C, RAB6B, RAC2, RALGDS, RANBP3, RANBP9, RAPGEF2, RARRES2, RASD1, RASL10B, RBFOX1, RBM3, RBMX2, RCAN1, RCN3, REL, RELB, RETN, RFTN1, RFX5, RGS1, RGS10, RGS14, RGS16, RGS2, RGS20, RGS4, RGS5, RGS7, RHOB, RHOJ, RHOU, RIGI, RIPK1, RIPK2, RNASE2, RNASE4, RND3, RNF149, ROBO1, RPH3A, RPL3, RPS12, RPS19, RPS24, RPS4X, RPS6KB1, RRM2, RSAD2, RTP4, RUNX1, RUNX2, RXRG, S100A11, S100A8, S1PR1, SAMD4A, SAMD9L, SAMHD1, SASH1, SBNO2, SCAMP1, SCD, SCG2, SCN4B, SCNN1A, SCNN1B, SCNN1G, SCUBE1, SDC2, SDC4, SELE, SELENOP, SELL, SELP, SELPLG, SEMA3C, SEMA6D, SERINC3, SERPINA3, SERPINB9, SERPINE2, SERPINF1, SERPINF2, SERPING1, SERPINI1, SGK1, SHANK1, SHC3, SHH, SIGLEC1, SLC12A5, SLC14A1, SLC15A3, SLC16A1, SLC1A2, SLC1A3, SLC1A4, SLC20A1, SLC22A8, SLC2A1, SLC31A1, SLC33A1, SLC4A1, SLC5A11, SLC5A8, SLC6A11, SLC6A15, SLC6A6, SLC7A5, SLC7A8, SLFN12L, SLIT2, SLITRK2, SMAD3, SMO, SMOX, SMPD1, SMPD2, SMPDL3A, SMURF1, SMURF2, SNCG, SND1, SOCS1, SOCS3, SOD1, SORBS1, SORL1, SOX10, SOX8, SP1, SP110, SP3, SPAG9, SPARC, SPARCL1, SPHK1, SPI1, SPP1, SPRY2, SPTBN2, SQSTM1, SRGN, SRSF10, SSR2, SSR3, SST, ST3GAL5, ST3GAL6, ST6GAL1, STARD3, STAT1, STAT2, STAT3, STAT4, STEAP4, STING1, STMN1, SULT2A1, SV2B, SYN1, SYNJ2, SYTL1, TAGLN2, TAP1, TAP2, TAPBP, TBC1D30, TBR1, TBX21, TBXAS1, TDRD7, TEK, TF, TFEC, TFPI, TGFBI, TGM1, TGM2, THBD, THBS4, THEMIS2, THY1, TIMELESS, TIMP1, TIMP2, TIMP4, TJP1, TLR2, TLR4, TLR7, TLR8, TM4SF1, TNF, TNFAIP2, TNFAIP3, TNFAIP8, TNFRSF11A, TNFRSF18, TNFRSF1A, TNFRSF1B, TNFRSF4, TNFRSF9, TNFSF10, TNFSF13B, TNFSF15, TNIP1, TNN, TOP2A, TPD52L2, TPT1, TRADD, TRAF1, TRAF2, TRAF3, TRAF6, TRAFD1, TREM2, TREML2, TRIM21, TRIM25, TSC22D3, TTBK1, TUBA4A, TUBB3, TUBB4A, TUBB6, TULP4, TWIST2, TXNIP, TYK2, TYRO3, UBA7, UBD, UBE2L6, UCP1, UCP2, UGT8, UNC13A, UNC5B, USP18, USP2, VASP, VAV1, VCAM1, VGF, VIM, VIPR2, VTN, VWA5A, VWF, WIPF3, WLS, WNK1, WNK2, WNT5A, WNT7A, WTAP, WWC1, XAF1, XDH, ZBP1, ZBTB16, ZC3H12A, ZC3HAV1, ZEB1, ZFP36, ZIC1, ZNF207, ZNF217, ZNF365, ZNF804A
Column: 12964_2014_51_MOESM4_ESM.xls-Sheet1-Supplementary_table_4_Expression_level_of_SDEG_involved_in_IFN-g_and_TNF-a_regulon_in_the_wild_type_or_the_itr1a_itr3c_mutant_infected_mouse_brain

Paper: PMC4172957
